Paper: PMC8926403 (part 3 of 4)
Source: Rummagene, which extracts columns of genes from supplementary tables. Genes are given as human symbols even where the study used another organism, and not in the table's order.

Column: elife-74338-fig1-data3.xlsx-Hct116_Full_Enrichr_Output-Unnamed_23
Genes (91): SNTB1, JUNB, NEK3, HES6, GPR135, MICALL1, KLF15, CDH1, CEL, NCAM1, PRKACB, ACAA1, ADAMTS14, FADS2, PDGFC, WNT3A, ADAMTS2, HKDC1, EMB, PCOLCE, VCAN, FGF9, FDXR, TNS3, INPP4B, BIRC3, EEIG1, WNT9A, ABCD1, MBNL3, F2R, MET, PRX, JAK2, TGIF1, TP53INP1, MXD1, ADAMTSL4, MYB, GPC1, THSD4, CPT1B, APOBEC3F, CDHR3, FBXO4, HES2, SCUBE1, MEF2C, CD33, CAMK1D, ZMAT1, HOXA3, BCL2, SOX8, CHST4, AKR1B10, HEXIM1, PCDHAC1, FOXP1, RGS20, MELTF, RTTN, VIM, SH2D6, DUSP5, PCDHAC2, ADAMTS7, SYDE1, DRD1, SH3BP4, MB, CSNK2A1, TGM2, PDLIM5, PLPP3, BCL11B, RINL, F3, HLA-DPA1, LARGE1, APBB1, SAMD11, PITX2, FDFT1, PRDM16, SGK1, CYP1B1, ZNF567, KRT15, SAMD14, LURAP1

Column: elife-74338-fig1-data3.xlsx-Hct116_Full_Enrichr_Output-Unnamed_24
Genes (89): APOBEC3G, BEND7, JUNB, SGK1, HES6, KLF10, NANOS1, PLK2, ALDH3B1, ID2, ITGA1, PHLDA1, MICALL1, IL18R1, TRIB3, ZNF239, PRKACB, NRIP1, PRDM16, IER2, VDR, IER5, MEF2C, VCAN, PHLDB2, TESC, TMEM45A, MALL, TP53INP1, ANK1, KRT15, IGF2, SAMD12, RASSF4, ASPHD1, CCDC92, COL7A1, EGR2, HES2, EPHA1, CARD10, AMN, CSRP2, CAPN5, EPG5, SESN1, WNT3A, GAL, CYP1B1, KIRREL2, ZNF680, ZNF845, EPHB3, SOX8, JAK3, GAS6, AZI2, RASSF6, CEL, PIP5KL1, PMEPA1, TGM2, PHLDA3, ARSJ, ZNF600, UNC13D, CD33, CCDC78, SAMD14, HLA-DPA1, THSD4, EEIG1, TGIF1, SRCIN1, SLC25A45, FAT2, ZNF566, BCL11A, ANKRD2, MB, TRIM22, TGFB2, SERPINA5, SH3BP4, ADAMTSL4, MET, ABCD1, KIF21B, CAPN6

Column: elife-74338-fig1-data3.xlsx-Hct116_Full_Enrichr_Output-Unnamed_25
Genes (79): SPP1, ABCD1, SERPINF2, KLF10, IER5, ANK1, KIF21B, FUCA1, ABCA2, SGK1, CYP1B1, ACBD4, CCDC92, MGLL, NR5A2, FBXO8, ADAMTSL4, TGM2, EGR3, ADAMTS17, RBCK1, ZNF680, RAG1, SYBU, AMN, EZR, PRKACB, NKX2-8, EDN1, TMEM80, HLA-DPA1, SCARF1, COL9A3, PRX, MBNL3, GCNT2, VDR, PMEPA1, IGFBP3, LOXL2, SESN1, ZNF440, INPP4B, FGF9, COL7A1, NUPR1, HES2, APOBEC3H, PIP5KL1, TNKS2, IZUMO4, RUNX2, IL18, RSPO4, ZNF724, CRLF1, CAMK1D, IER2, MAMDC2, APBB1, PITX2, NR2F1, HS3ST3B1, NRG1, RASSF4, PPARG, ZNF320, EBF2, MYB, HMCN1, ACSL1, RBPMS2, SUSD3, IL18R1, PRR15L, SOX8, CCDC159, SH3BP4, AZI2

Column: elife-74338-fig1-data3.xlsx-Hct116_Full_Enrichr_Output-Unnamed_26
Genes (83): ZNF566, FGFBP1, TASP1, SERPINF2, SRCIN1, WNT9A, NR2F1, PDX1, EPHB3, BIRC3, ACOT11, PLS1, JCAD, SCN3A, KCNH8, LYNX1, FN1, INCA1, ADAMTS17, SUSD2, SYK, RGS9BP, ARID5B, NINL, GAA, KCNH3, SHANK2, TGM2, CYP1B1, NANOS1, ACAP1, SLC37A1, UNC13D, SLC13A4, SPOCK1, TNS3, PLEK2, HOXA1, RGS20, PHLDA1, PPARG, F2R, HYAL3, FLOT1, ASPHD1, CTSH, RSPO4, HNF1B, APOBEC3F, COL7A1, PIP5KL1, ABHD14B, SYTL2, STXBP6, CD74, HMGA2, EGFL7, SYBU, MEF2C, HEXIM1, TTPA, EID2B, NUPR1, MBNL3, NRIP1, HES6, KCNB1, TAS2R4, GFPT2, EZR, MAN1A1, ZNF648, SH2B3, CAMK1D, DACT1, ADAMTSL4, CAPN5, ZNF620, SNX5, SOX8, VCAN, PDGFC, DTD1

Column: elife-74338-fig1-data3.xlsx-Hct116_Full_Enrichr_Output-Unnamed_27
Genes (76): PLS1, DUSP5, EPHA4, SASH1, TNS3, IGFBP3, FOS, CD33, TIAM2, ASPHD1, SCARF1, SLC16A6, LMO2, CYP1B1, GPC1, CAPN5, ADAMTS17, CHST6, ANXA9, GAB2, MAML3, CD74, CCDC78, ZCCHC3, IL18, SLC39A11, SYBU, WNT3A, CCDC159, CSNK2A1, ZHX1, KIRREL2, F2R, CTSH, SSTR5, ARSG, GREB1, FDXR, NANOS1, PDE4D, SRPX2, ARID5B, VIM, CLDN9, GPR179, ATF7IP, NRG1, KCNQ1, ZNF675, LMCD1, NUSAP1, ADAMTS7, LRRC37B, DRD1, TFEB, ANK1, PCYT2, ZNF440, SLC25A45, SEC23B, JUNB, PHLDA2, SAMD11, APBB1, MYB, PLPP3, HLA-DRB5, FBXO16, SOX8, ARK2C, EPHX1, ACBD4, ZNF620, LAMB1, MICALL1, ZNF567

Column: elife-74338-fig1-data3.xlsx-Hct116_Full_Enrichr_Output-Unnamed_28
Genes (74): TRIM22, SNX5, NECTIN4, PRR15L, ABCD1, KLF10, FOS, AXIN2, FLOT1, MAMSTR, TIAM2, CLDN9, FSD1, SLC39A11, MELTF, FOXP2, KLF15, NAP1L1, PADI2, WNT9A, PMEPA1, ACSL1, GPC1, GRHL1, EGR1, FBXO2, TGFB2, CTSH, VWA5A, ZHX1, NRG1, KRT35, CD74, WNT3A, ADAMTS7, SEC23B, GP1BA, ARRDC3, KCNH3, DACT1, ZNF600, ATF7IP, ACAP1, FUCA1, PLA2G4A, CARD10, APOBEC3G, ABHD14A, CCDC92, MEF2C, HES2, KCNH8, MYH15, APOBEC3C, NANOS1, DKK1, FOXC1, SLC16A6, ZNF566, SUSD3, ATP6V1C2, MET, ITGA1, PADI3, IZUMO4, TSC22D1, EIF2A, SLFN12, ZNF320, ST3GAL5, SUSD2, SCG2, JAK2, MAGI1

Column: elife-74338-fig1-data3.xlsx-Hct116_Full_Enrichr_Output-Unnamed_29
Genes (77): WDR72, JUNB, GADD45B, NEDD4L, CYP1B1, MEIS3, IGFBP3, PCOLCE, EBF2, SLFN12, KCNB1, GRHL2, KSR1, CCDC159, SCG2, OVOL2, SAMD4A, PRR15L, HSD11B1L, WNT9A, F2R, ALDH3A2, FKBP1B, WSB2, ARRDC4, ANKRD2, KIRREL2, CCDC78, SSTR5, NCAM1, SLC15A1, GAA, ABCD1, ZHX1, LARGE1, TMEM80, PADI3, PADI2, MAMSTR, MAN1A1, EDN1, MEF2C, ACAP1, TGM2, F3, APOBEC3D, COL9A3, SAMD12, NKX2-8, DDB2, GAL, TMOD2, TMC7, TGFB2, CA8, FOXP1, PARP3, FUZ, TFEB, SYBU, RGS9BP, NRG2, HOXB3, DACT1, EPHA4, HES2, PMEPA1, TTC39A, MAMDC2, AXIN2, SNTB1, TNS1, HES6, CARD10, ATF7IP, PITX2, RNASEL

Column: elife-74338-fig1-data3.xlsx-Hct116_Full_Enrichr_Output-Unnamed_30
Genes (67): SUN3, FBXO8, TFEB, UBE2E1, TGFB2, CGREF1, NR5A2, RGS9BP, MEIS2, OVOL2, HOXB3, WNT9A, EGR2, ADAMTS7, F2R, GRID1, CGNL1, MEF2C, FN1, CYBB, HES6, CLDN3, SP110, LYNX1, PBX1, WNT16, DDIT4, EREG, LIX1L, ITGA2, SLC4A11, AMN, GATA3, SCARA3, ACBD4, BCL2, WNT3A, BHLHA15, KLF2, ZNF566, CCDC92, FRK, CCN2, KRT32, CPT1B, KCNQ5, ZNF440, HMCN1, PADI2, KCNQ1, SUSD2, FOS, INPP4B, ABCD1, HES2, TGM2, WDR72, SPNS3, DTNA, CCDC159, FOXC1, KIF21B, TMC5, SHROOM2, MAMSTR, GDF15, MYL2

Column: elife-74338-fig1-data3.xlsx-Hct116_Full_Enrichr_Output-Unnamed_31
Genes (70): FDFT1, HDAC9, CCDC92, ANK1, IGFBP3, GAA, PLK2, FOS, ZNF516, AXIN2, REEP1, PARP3, GP1BA, ANK3, ZNF385A, BCL11B, NRG1, PADI3, HOXB8, UBE2E1, LGALS9, HOXB3, HOXB4, KSR2, ANXA10, CLDN3, ZNF680, BMP4, KLF2, FBXO2, MBNL3, GADD45B, ABHD14B, KRT7, COBL, INPP4B, BRMS1, TEX19, SAMD11, LYNX1, HSPG2, FIBCD1, NINJ1, NR4A1, BMP6, ABCD1, VWA5A, SAMD4A, APOBEC3F, GAB2, ARAP2, JUNB, SP110, GPR179, SATB2, NUPR1, TGM2, MEF2C, HCLS1, TSC22D1, UNC13D, BCL11A, SCNN1D, EGFL7, ZNF91, KCNQ1, FUZ, SERPINF2, FNBP1, FBXO16

Column: elife-74338-fig1-data3.xlsx-Hct116_Full_Enrichr_Output-Unnamed_32
Genes (67): IZUMO4, TGM2, FOXP1, HS3ST3B1, ADAMTS7, BHLHA15, PHF21A, ABCD1, SOX12, SLC4A11, DTNA, APOBEC3G, DHRS2, HOXB7, CDK6, RGS9BP, SAMD13, PDE4D, GRIN2B, KLF7, F8, SP110, ACOT11, GAB2, APLP1, OLFM1, HOXB8, PAX9, PPP2R5A, TGIF1, LYNX1, SCN3A, TMOD2, FIBCD1, CRLF1, KSR2, PPARG, KCNH8, NPTXR, NUPR1, SYK, TMC5, EGR2, KCNB1, GATA3, ACBD4, SRCIN1, BMP4, ABHD14B, PADI2, SSTR5, WNT9A, PADI3, CASD1, ANK3, NEK6, AMN, PRSS33, PRKCQ, ROR1, UNC13D, PLA2G4D, ID2, CEL, MDM2, OSR1, VDR

Column: elife-74338-fig1-data3.xlsx-Hct116_Full_Enrichr_Output-Unnamed_33
Genes (66): AXIN2, COBL, MAT1A, LMO2, MAMSTR, ZNF117, KAT2B, ADAMTS7, BST2, IZUMO4, SYTL3, BMAL2, NR2F1, CUEDC1, SAMD11, TNFSF9, SHROOM2, ABCD1, TMEM171, F2R, SGK1, FOSB, ABCA5, BHLHA15, FRK, CD226, APOBEC3H, KLF10, HSPG2, PDE4D, SPNS3, DTNA, EML1, PRDM16, KCNQ1, PADI2, LRRC37B, UNC13D, CLIP3, ADRA2B, EXD3, SUSD2, UBE2E1, MYL2, ZNF239, CASD1, EREG, WNT9A, ZNF711, CCDC78, BRMS1, HNF1B, PCOLCE, HOXB3, DTD1, CCDC159, ANGPT4, OVOL1, ITGA1, HOXB7, TBX3, ARL4C, MNS1, SHANK2, ACAP1, TMEM80

Column: elife-74338-fig1-data3.xlsx-Hct116_Full_Enrichr_Output-Unnamed_34
Genes (68): NRG1, IZUMO4, CAMK1D, WDR72, FOS, SAMD4A, HSPG2, PCOLCE, KRT7, SYTL2, KCNH3, SSTR5, KRT13, ABHD14A, KCNQ5, TMEM80, TRIB2, SOX12, BCL2, ID2, NRIP1, ANK1, SERPINF2, PARP10, LYNX1, CUEDC1, SLC26A1, CLDN3, KCNH8, DNM1, PPARG, NUPR1, HOXB3, IGFBP3, ARRDC3, CLCN7, ZEB1, ARID5B, SPNS3, MYO6, SPTB, NINJ1, TGFB2, KLF15, MAML3, NOTCH1, AXIN2, ZNF780B, OVOL1, GABRG2, PDX1, SLC39A11, ARL4D, ZNF320, ABCG1, GK, BHLHA15, ZNF620, WNT3A, ZHX1, BTC, SHROOM2, SH3RF2, PDE4D, RUNDC3B, CLDN15, MXD1, NR4A1

Column: elife-74338-fig1-data3.xlsx-Hct116_Full_Enrichr_Output-Unnamed_35
Genes (65): SHROOM2, COBL, SYTL2, NRIP1, PXDN, ASPHD1, TGFBR3, CDK6, KRT32, OVOL1, SRD5A3, FBLIM1, ZNF675, SUSD2, RRM2B, NUPR1, FGF13, FN1, SRCIN1, PCOLCE, ANO1, ZBED2, CARD10, FOXP2, HSPG2, SCG2, RALGAPA2, RAPGEF3, DKK1, HOXB8, NSFL1C, PDGFB, FOS, MSH6, F3, BCAM, GAS6, MET, ARC, PARP10, KIRREL2, EREG, SHANK2, CEL, VWA5A, EGFL7, NRG2, CPT1B, KLK13, DDB2, UPK3B, IZUMO4, FOSB, KLF7, KCNQ5, VCAN, SLC4A11, ABCG1, SULT1A2, NKX2-8, TMEM80, HNF1B, PARP8, CEACAM1, CCDC78

Column: elife-74338-fig1-data3.xlsx-Hct116_Full_Enrichr_Output-Unnamed_36
Genes (67): MEF2C, OLFM1, APBB1, PLCL2, KCTD7, GDF15, ARRDC3, KCNH8, MAP1B, AXIN2, HSPG2, FTL, KITLG, BCL2, MSH6, NR5A2, ZNF440, ANK3, INCA1, SEMA7A, CCNE2, GRHL1, SOX12, OVOL2, GAB2, F3, ASPHD1, TRNP1, CLDN3, HOXB7, PADI1, RNASEL, BCAM, WNT9A, ARL4C, SLFN12, RRAD, HOXB8, SHANK2, ANK1, EZR, KRT7, COBL, KRT32, EBF2, SAMD4A, KCNQ1, FOXP2, ADRA2B, TNFRSF11A, TEX19, CACNB4, ZHX1, HDAC4, DDB2, CAMK1D, PTPRA, MN1, CEL, TMEM80, COL7A1, PRKD3, MXD4, KCND3, ZNF675, L3MBTL3, CCDC78

Column: elife-74338-fig1-data3.xlsx-Hct116_Full_Enrichr_Output-Unnamed_37
Genes (61): SERPINF2, GRID1, PLCL2, MALL, FOXC1, ZDHHC17, EXD3, CCNE2, ADRA2B, H2BC21, ARID5B, ZNF675, FUBP3, SOX12, HOXB7, SSTR5, PDGFB, CCDC78, VMAC, THBS1, HLA-DPB1, KRT16, NUPR1, GRHL2, MEF2C, KCNQ1, HSD11B1L, CEACAM1, TMEM80, CPT1B, HDAC4, CLDN3, PRSS33, SKAP1, VGF, PKP2, KLF2, F2R, TMC5, ITPKB, STARD9, NKX6-1, KLF15, F8, FOXP1, ANO1, KANK3, TC2N, BCL2, KCTD7, HSPG2, ZFAT, ACAP1, ISYNA1, SLC4A11, ARL4C, BAMBI, BLM, CDCP1, FBXO2, ZNF680

Column: elife-74338-fig1-data3.xlsx-Hct116_Full_Enrichr_Output-Unnamed_38
Genes (61): RUNX2, TUBA4A, TMEM80, HOXB5, OVOL2, PBX1, ZEB1, ID2, SORCS2, L3MBTL3, ZFP36L1, DPEP1, WNT9A, EXD3, KCNH8, SP5, GRIN2B, NR5A2, SATB1, APLP1, ALDH1A3, DLC1, TRIM15, ANXA10, CLDN15, CYP1A1, CRYM, NRG1, ITGA1, CLDN3, B3GNT3, PCOLCE, ACAP1, SSTR5, CPT1B, EGR1, GABRG2, SATB2, NFIA, KRT80, GK, HLA-DRA, RTN4RL1, STC1, ANK1, CASD1, MELTF, BMP4, GAL, ORAI2, CLIP3, CRNKL1, TFEB, BST2, GLCCI1, FIBCD1, FBLIM1, BCAM, CRLS1, SP110, SRCIN1

Column: elife-74338-fig1-data3.xlsx-Hct116_Full_Enrichr_Output-Unnamed_39
Genes (60): MGLL, PRR19, MAML3, KRT80, NAV2, MYL2, ACTA2, TIAM2, EFHC1, PCOLCE, ZNF675, UNC13D, FOXC1, BHLHA15, ARL4C, CHST4, BCL2, FNIP2, RRAD, DCT, CACNB4, AQP11, SYTL2, PPARG, IL17RE, ARNT2, TFEB, F3, KLF7, SHROOM2, SCNN1D, LPAR1, ISYNA1, TEX19, GATA3, HNF1B, CAMK2N1, CIMAP1B, ANK1, VDR, HSPG2, RTN4RL1, COL9A3, KLF2, DTX1, ZNF91, LRRC37B, TWIST1, FGF19, FUZ, ZNF516, FBLIM1, FOXP2, KANK3, SGK1, GAS6, TMEM80, PALLD, MN1, HLA-DRB1

Column: elife-74338-fig1-data3.xlsx-Hct116_Full_Enrichr_Output-Unnamed_40
Genes (61): RALGAPA2, FOS, COL17A1, ARK2C, LYRM1, FOXP1, RRAD, WNT9A, KCTD12, RBCK1, CLIP3, AK4, PRKD3, SNCA, CEACAM1, HOXB6, GATA3, EZR, ADPRH, BMAL2, SSC5D, FGF18, DPEP1, RGS9BP, OVOL2, FOXP2, SSTR5, EPHA1, PADI2, BMP4, KCNQ1, PDGFB, EGR2, SP5, PRR19, CLDN9, ZHX1, SHC3, STC1, ORAI2, CRLF1, NEDD4L, MSH6, DDB2, FBLIM1, KCNQ5, TMEM80, PXDN, VMAC, CLMN, CATSPERG, NAV2, BRMS1, NSFL1C, TRIM10, MAML3, SHROOM2, ABHD14B, PLXNB1, ANO1, BHLHA15

Column: elife-74338-fig1-data3.xlsx-Hct116_Full_Enrichr_Output-Unnamed_41
Genes (61): CSPG5, ALDH1A3, EZR, ANK1, MYO6, PALLD, ZNF516, ANO1, ALDH3A2, B3GNT3, SYTL2, ITGA9, DLX1, CLDN15, PPARG, NUPR1, SCNN1D, MFGE8, ALPK2, F8, BCAM, PDGFC, GATA3, KAT2B, KCNQ1, HOXB7, SHANK2, EXD3, NSFL1C, PLXNB3, MT1F, ARL4C, PRR15L, MN1, NRG1, WNT9A, CDCP1, BCL11A, RTN1, HCLS1, TGFB1, CXCR4, ID2, HSPG2, DTX1, PDGFB, EML1, INO80C, GBX2, RRAGD, PRDM16, OVOL2, HS3ST1, OVOL1, INPP5D, PTPRA, NR4A1, AXIN2, COL9A3, PDE4D, NOTUM

Column: elife-74338-fig1-data3.xlsx-Hct116_Full_Enrichr_Output-Unnamed_42
Genes (58): ALDH1A3, DEGS2, COL13A1, FOXP2, SGK1, ARL4C, ASPHD1, RBM24, SPATC1, VAMP1, L3MBTL3, ADSS1, CDK6, NUPR1, PRICKLE1, BCAM, FOSB, PARP8, EFHC1, GBX2, GAS6, ACAP1, DHRS2, PRDM16, ZNF675, KAZALD1, TP53INP1, CACNB4, ROR1, CALCRL, DTX1, TNXB, SPP1, NR4A1, ALDH3B1, ITPKB, COL9A3, GAB2, HDAC9, ISYNA1, GPD1, HSPG2, PRKCQ, CEACAM1, PLXNB1, BTC, NR5A2, HOXB7, JUP, VDR, INPP5D, VMAC, ZFAT, SCNN1D, SHC3, PLCL2, ADPRH, SMTNL2

Column: elife-74338-fig1-data3.xlsx-Hct116_Full_Enrichr_Output-Unnamed_43
Genes (56): CAV1, DCUN1D3, EZR, RAMP1, TMEM80, AMOTL2, NFIA, MBP, INPP5D, KCNQ1, RRM2B, SGK1, TEX19, HPD, FABP6, ZNF91, BCAM, GATA2, EXOC6, TRIM15, ANXA10, RBCK1, KLF7, FOXP1, AHRR, CLDN9, TNXB, NRIP1, ZC4H2, ASPHD1, ANK1, PDGFB, ROR1, GPC1, ZNF675, PADI2, SERPING1, PHF21A, FBN3, GCNT2, BDH1, CLDN3, ALDH3B1, TRIB2, CCNE2, TASP1, BCL2, CDHR3, RTN1, VDR, NEDD4L, F8, PLXNB1, MLPH, DTX1, CHRD

Column: elife-74338-fig1-data3.xlsx-Hct116_Full_Enrichr_Output-Unnamed_44
Genes (58): ZEB1, SKAP1, PRDM16, RBM24, NEDD4L, PPARG, VCAN, AK4, CATSPERG, HOXB3, RGS9BP, GPC1, NOTUM, KCNQ5, SP5, PDGFB, NUPR1, PRKCQ, WNT3A, PADI2, ASPHD1, TACSTD2, ALDH3B1, MICALL1, NINJ1, GAS1, KCNQ1, VAMP1, NR5A2, ZNF780B, SLC5A11, MYL2, SERINC2, CACNB4, APBB1, ANK3, F8, SSTR5, KLK6, SGK1, SH3BP4, OVOL2, SRCIN1, SELL, MBP, RTN4RL1, ALOX12, SPP1, TSPAN1, ASPH, CACNA1D, PTPRA, ISYNA1, LYRM4, RHOBTB3, NR2F1, BAZ2B, PRR15L

Column: elife-74338-fig1-data3.xlsx-Hct116_Full_Enrichr_Output-Unnamed_45
Genes (58): COL7A1, MICALL1, LRP1B, CPT1B, ISYNA1, TRIM15, IGF2, BST2, EZR, LTBP2, RGS9BP, MAP1B, MBP, TYMP, GLIS3, FUBP3, CRLF1, HOXB4, CHST4, ARHGEF25, ARL4C, ID2, ADSS1, APBB1, BCL2, MACC1, GGT5, PLEKHG4B, CD226, SHC3, TSPAN1, EREG, SH2B3, CACNA1D, ACSBG1, HOXB7, GLT8D2, ORAI2, DDIT4, DEGS2, HLA-DRB1, DTX1, NRIP1, COL9A3, SCNN1D, KCNQ1, CUEDC1, KCTD12, PRKD3, SP5, ZNF467, GAS6, ZEB1, GATA3, ASAP1, PHYHIP, BCAR1, ESRP1

Column: elife-74338-fig1-data3.xlsx-Hct116_Full_Enrichr_Output-Unnamed_46
Genes (56): CLMN, ADSS1, PXDN, SATB2, DNM1, RRAD, ZBED2, SGK1, NINJ1, ITPA, ADPRH, HMGA2, EFHC1, PLEKHG4B, RRM2B, HOXB7, ZNF780B, NKX6-1, HMGCR, ZNF620, KIAA0040, SUSD3, DEGS2, DENND3, COL9A3, MAML3, PLPP3, ZNF516, NFIA, AK4, ZNF91, SYTL2, DLC1, PRRT1, EPHA1, PHYHIP, RBM24, PRKAA2, KCNQ1, CUEDC1, KLHL13, ASPHD1, TGFB2, NR2F1, SLC5A1, VMAC, BIRC3, ABCA2, KCTD12, RBCK1, PHF21A, MALT1, B3GNT3, CRLF1, TSPAN1, CLDN3

Column: elife-74338-fig1-data3.xlsx-Hct116_Full_Enrichr_Output-Unnamed_47
Genes (51): SLC5A3, ADPRH, MYO6, KLK6, RAPGEF3, DDX60, SNX5, FSTL3, NGEF, CMPK2, PRKCQ, TNXB, SKAP1, NOTUM, AHRR, PRAME, COL17A1, MEIS2, TRHDE, RGS9BP, AK5, PADI2, PHF21A, RBP1, KCTD12, GPC1, ID2, TRIM10, EAF2, EGR1, INCA1, LTBP2, NR4A1, NINJ1, CRLF1, SUSD3, CACNA1D, SSTR5, ADSS1, MYL2, F8, CIMAP1B, CUEDC1, SCNN1D, GLIS3, PKP2, ORAI2, ROR1, HES2, PRRT1, GGT5

Column: elife-74338-fig1-data3.xlsx-Hct116_Full_Enrichr_Output-Unnamed_48
Genes (52): LTBP1, HES2, ACAT2, SEMA7A, KCNQ1, ABCA2, PPARG, KLF2, KCNQ5, AHRR, RAB26, MGLL, MAML3, GATA3, DTX1, ARNT2, APBB1, SGK1, PCDH12, DPEP1, MNS1, RBKS, ZNF711, TRIM15, FUZ, GGT5, ALDH3B1, DEGS2, KLK6, PRICKLE1, S100A5, PADI1, ABCG1, ASPHD1, ZEB1, KRT80, GCOM1, DYNC1I2, PRDM16, IGF2, S100A3, PDE2A, VMAC, ATF7IP, ACBD4, NUPR1, BFSP1, NPTXR, PHF21A, PDGFB, HOXB7, DLC1

Column: elife-74338-fig1-data3.xlsx-Hct116_Full_Enrichr_Output-Unnamed_49
Genes (53): HOXB7, TMEM121, ITGA9, ROR1, KCNMB4, SEMA7A, SEMA3B, PLAC8, NKX6-1, ABCA2, DHRS2, ZBED2, SCNN1D, S100A3, RTN1, SLC45A4, ZEB1, FTL, HOXB5, LPAR1, NPTXR, PLXNB3, GTF3C4, ACBD4, EZR, FAR2, SLC5A11, PDX1, GPR19, C2CD4C, EPHX1, CRLF1, GATA2, EHBP1, RGS9BP, CAMK2N1, ZNF675, EGR2, NFIA, PHF21A, ESF1, PDGFC, BMP6, EGR1, ZNF780B, TMTC1, HOXB8, SUSD2, SCG2, ZNF117, PADI1, SLC26A1, ATP8B3

Column: elife-74338-fig1-data3.xlsx-Hct116_Full_Enrichr_Output-Unnamed_50
Genes (51): EXD3, PDGFB, DYNC1I2, MAML3, CHST15, CACNA1G, LTBP2, APOLD1, RHOBTB1, ATP8B3, KCNQ1, SLC5A3, SLC5A11, KCNQ5, POLR3F, CRYM, EGR2, SUSD2, AQP11, GJC1, ADAMTS16, ABCG2, TBX3, STXBP6, ZNF675, ARK2C, L3MBTL3, ST6GALNAC3, SCNN1D, SEMA3C, CD163L1, FBN3, TGFB1, PRSS33, RPS27L, MET, SERINC2, ABCG1, CXCR4, SSC5D, SMAD7, ZNF426, SH3TC1, SMAD9, CUEDC1, PRKAA2, FBLIM1, ACBD4, ASPHD1, KCTD12, SEMA7A

Column: elife-74338-fig1-data3.xlsx-Hct116_Full_Enrichr_Output-Unnamed_51
Genes (48): NINJ1, ARSG, LRP1, RAPGEF3, ACBD4, SGK1, SMTNL2, RGS17, ADSS1, ALDH3B1, FBLIM1, TRIM10, FNIP2, ZNF701, DTX1, AK5, PLXNB1, GLIS3, WNT6, PHF21A, ACER2, SH3BP4, FSTL3, EPHA1, DYNC1I2, KLF8, RGS9BP, SLC5A11, RBM24, NTF4, NAA20, LIN7B, RBM47, PRSS33, CCNB3, PON3, CUEDC1, DLX1, HMGA2, GRIN2B, JUP, EGR3, BAZ2B, NEK6, ISYNA1, AK4, ALOX12, CECR2

Column: elife-74338-fig1-data3.xlsx-Hct116_Full_Enrichr_Output-Unnamed_52
Genes (47): ISYNA1, FLNC, SAMD9, GATA2, DENND3, KCNQ1, SNN, CUEDC1, SLC5A11, MAOB, WNT6, TNXB, NUPR1, ABLIM2, ORAI2, TNFSF4, CD99L2, ITPA, GRIN2B, HIVEP2, SEMA3A, NEK6, FBXL8, TRIM10, NGEF, INCA1, FBLIM1, LPAR1, PARP10, KLF7, PRRT1, SNCA, GNG4, EFNB2, SGK1, GATA3, GRHL1, VDR, SATB2, HPD, BCL11B, STC1, TYMP, KANK3, TIMM9, CARNS1, TMEM121

Column: elife-74338-fig1-data3.xlsx-Hct116_Full_Enrichr_Output-Unnamed_53
Genes (46): NEDD4L, PRKAA2, ST3GAL5, KRT80, NKX6-1, BEGAIN, DLC1, ZNF747, LYRM1, PPP1R1B, SH2B3, RAB26, ARHGEF25, CACNA1G, LAMA4, MEIS3, SHC3, ADSS1, PDE2A, BTBD19, ADRB2, PARP10, RRAD, ALOX12, EFNA5, AK4, SCUBE1, SYNPO2, MGLL, TGFB1, BCL11A, MTMR7, CACNA1D, SUSD3, CRLF1, ID2, INCA1, APOBEC3B, COBLL1, STC1, SEMA3B, FBLIM1, LPAR1, HOXB7, ZNF708, WNT3A

Column: elife-74338-fig1-data3.xlsx-Hct116_Full_Enrichr_Output-Unnamed_54
Genes (43): SLC5A3, ADAMTS16, ARHGAP18, CXCR4, NEDD4L, MBP, MACC1, TNXB, ALDH3B1, ARK2C, FGF19, VDR, ATP8B1, GATA2, PHYHIP, PDE2A, KLHL13, SEMA3B, NEDD4, PCDH19, LYRM1, NKX6-1, EFNA5, EPHX1, CAMK2N1, ABCG1, WNT6, EGR1, PDGFB, TRERF1, SGK1, LCN2, IGF2BP2, SATB2, PRDM16, PRRT1, HOXB5, SH3TC1, NSFL1C, FBLIM1, MGAM, SEMA3G, NUAK2

Column: elife-74338-fig1-data3.xlsx-Hct116_Full_Enrichr_Output-Unnamed_55
Genes (43): SHANK2, WNT11, SEMA3B, MALT1, CORO6, SCUBE1, PHYHIP, ZNF426, TMEM74, ACBD4, FOSB, BCL11A, EGR2, NSFL1C, SSC5D, KANK1, OTUB2, SEMA3E, SP5, ADAMTS17, SLC5A1, ABHD8, PHF21A, EPHX1, DDX60, EFNA5, FBLIM1, LPAR1, DENND3, MGAT5B, ATP6V1C2, GNG4, GRHL2, MAGEC2, AK7, OPN3, FGF18, ARGLU1, ISYNA1, NR2F1, CHN1, GLT8D2, CARNS1

Column: elife-74338-fig1-data3.xlsx-Hct116_Full_Enrichr_Output-Unnamed_56
Genes (43): KLK7, DTX1, EVPL, AK7, DENND3, KLK8, NRIP1, ALDH3B1, PDGFB, TFPI, VDR, ZNF701, ASAP1, SSC5D, D2HGDH, MDM2, EGR3, RRAD, LPAR1, ATP6V0A4, EFNB2, COL9A3, ATL1, TRPM6, BEGAIN, SP5, PRDM16, LIN7A, SUSD2, EAF2, GRIN2B, SLC5A3, SLC1A3, CD58, MEIS2, MXD1, PTPRN2, GLIS3, XRCC4, GATA2, PDX1, MICALL1, CLMN

Column: elife-74338-fig1-data3.xlsx-Hct116_Full_Enrichr_Output-Unnamed_57
Genes (43): SLC5A1, KLHL13, ZNF136, AQP11, MLLT11, LTBP2, MGAT5B, SACK1A, ATP6V0A4, PLXNB1, RHBDL1, PLAC8, KLF2, NOTUM, TMTC1, WNT7A, SEMA3E, NWD1, COL9A3, LONRF2, LTBP1, SATB2, GRIN2B, ZSWIM5, TYMP, SEMA3B, HIVEP2, GRHL1, DTX1, WNT6, CXCR4, PDGFC, EGR3, AK7, NTF4, LRIG1, TGFB1, GADD45B, PSMB10, IGF2, HDAC9, CAV1, LIN7B

Column: elife-74338-fig1-data3.xlsx-Hct116_Full_Enrichr_Output-Unnamed_58
Genes (43): NFE2, PARP10, EPS8L2, MALT1, SPOCK1, GREB1L, FRK, DENND3, PDX1, NR2F1, NRIP1, GPC1, STARD13, NOTUM, CXCR4, TRHDE, FNIP2, GCNT3, DEGS2, AK4, NEBL, BEGAIN, TNFRSF11A, TYMP, KIAA0040, BMP6, GK, PLAC8, APOBEC3C, FGF13, MLLT11, JUP, ABLIM2, SMAD6, CHST15, MELTF, PCDH12, KLK6, KLHL13, GRIN2B, NKX6-1, SCUBE1, KALRN

Column: elife-74338-fig1-data3.xlsx-Hct116_Full_Enrichr_Output-Unnamed_59
Genes (42): RAMP1, LTBP2, CHST15, D2HGDH, CYB5R2, IGF2, NWD1, APOLD1, KALRN, SLC5A3, TYMP, ILDR2, SERINC2, THSD4, GRHL2, NTF4, SLC7A2, BCL11A, MYO10, DEGS2, RAB26, KRT86, AK4, GATA2, DTNA, FLNC, GGT5, FBXL8, ACER2, HMGA2, SMAD7, ZNF789, PARP10, ADRB2, EGR1, CD99L2, HSD17B1, BEND6, ZNF701, ABCA2, IGF2BP3, FUCA1

Column: elife-74338-fig1-data3.xlsx-Hct116_Full_Enrichr_Output-Unnamed_60
Genes (43): CLMN, TMEM121, MAGEC2, GATA2, PPP1R1B, SLC5A3, SYT1, BTBD19, RASIP1, ALDH3B1, CAMK2N1, SERINC2, CCNB3, EPS8L2, EGR2, DRD1, KLF7, IGF2BP2, CACNA1D, COL18A1, ANGPT4, AK7, NEK6, RAB26, ATP6V1C2, IQGAP2, TANK, FBXL8, FAM43A, KLK8, RAMP1, KCNMB4, VDR, PBX1, BEGAIN, SNN, MEX3B, FBLN1, PLAC8, HMGA2, GRHL1, BDNF, JAKMIP2

Column: elife-74338-fig1-data3.xlsx-Hct116_Full_Enrichr_Output-Unnamed_61
Genes (40): CARNS1, EGR3, PSMB10, CAV1, INPP5D, SCUBE1, CDH22, KCNMB4, MEIS3, NEURL1B, BDNF, GPC1, MGAT5B, EPS8L2, WNT3A, ATP8B3, PDE2A, SERINC2, STXBP6, MYO6, CDKN1A, IQGAP2, UACA, SLC5A3, WNT6, PPP1R1B, CRLF1, KLK8, HIVEP2, SCN3B, NR4A1, DDN, MALT1, FZD3, C2CD4C, CD58, CORO6, DLC1, KLF2, TRERF1

Column: elife-74338-fig1-data3.xlsx-Hct116_Full_Enrichr_Output-Unnamed_62
Genes (41): FGGY, GCNT2, LIN7B, ACBD4, ACADVL, CCNB3, KLK8, RBPMS, BMP4, TRPM8, ZSWIM5, EPHX1, TRERF1, MUC4, CAV1, HDAC9, SCN3A, KLK6, RHBDL3, CRLF1, TGFB1, CORO6, RHBDL1, SP5, S1PR5, RGCC, INPP5D, COL7A1, GPC1, PDGFC, VDR, SNN, CLMN, SPRY4, TYMP, FUCA1, TSPAN1, ABCA2, SLC7A2, MEIS2, FSTL3

Column: elife-74338-fig1-data3.xlsx-Hct116_Full_Enrichr_Output-Unnamed_63
Genes (37): BEGAIN, GRHL2, GADD45B, SUSD2, NR4A1, PPP1R1B, KLF2, CAV1, RASSF8, XDH, NTN1, D2HGDH, ALDH3B1, OPN3, SP5, PRRT1, LINGO1, TYMP, PLXNB1, FN3K, KLF5, CD58, SH3TC1, KLK6, PBX3, TTPA, NTSR1, GALNT3, PET117, ATP8B1, SCUBE1, LIMA1, TINAGL1, SACK1B, NWD1, GPC1, CARNS1

Column: elife-74338-fig1-data3.xlsx-Hct116_Full_Enrichr_Output-Unnamed_64
Genes (40): DOC2A, BCL11A, GGT5, RAB24, BMP6, NR2F1, MICALL1, NEBL, SH3BP4, NFIA, SCN3B, LINGO1, NRIP1, NTF4, SH3TC2, BEGAIN, ABTB3, MEIS2, ATP6V1C2, IGF2, PLXNB1, NEURL1B, HSF4, SORT1, CHST15, WNT6, APOLD1, ZNF426, NEK6, NFE2, PDGFC, ZMAT3, INCA1, BTBD19, DHCR24, SERINC2, EPS8L2, EGR1, KLF7, FGF13

Column: elife-74338-fig1-data3.xlsx-Hct116_Full_Enrichr_Output-Unnamed_65
Genes (41): SPP1, TSPAN1, ASPDH, EGR2, MGAT5B, SMAD7, BCAR1, COL18A1, MUC4, PLK2, KCNMB4, APBB1, CHST15, EAF2, INPP5D, FHDC1, HLA-DRB5, NT5E, PDE2A, FZD3, NEK6, CSMD3, SAMD4A, KCNC4, OR51I1, KLF2, ACBD4, IRX4, PHF21A, ZNF816, VDR, FLNC, SERINC2, SH3TC1, CAMK1, ABCA2, PTPRN2, SNN, GRHL1, FOXRED2, NEURL1B

Column: elife-74338-fig1-data3.xlsx-Hct116_Full_Enrichr_Output-Unnamed_66
Genes (39): HES2, ACAT2, PDLIM5, TP53INP1, RASGRF1, RBBP9, CRIM1, ADAMTS14, ACADVL, EGR2, ALDH3B1, MYBPH, PLXDC1, BTBD19, SH3BP4, BMP6, NFE2, WNT3A, SNN, CORO2B, ASIC3, APOBEC3H, GPR155, COL18A1, SNCG, EGR3, PBX3, KLF8, ACBD4, AHNAK2, SH3BGRL, DCLK1, SCUBE1, NEK6, GPC1, IGF2, PTPRN2, KCNMB4, FUBP3

Column: elife-74338-fig1-data3.xlsx-Hct116_Full_Enrichr_Output-Unnamed_67
Genes (37): NEBL, ITGB2, SLC37A1, PBX3, MAL2, SMAD9, TMEM121, SAMD4A, SH3TC1, D2HGDH, PDE2A, INCA1, ACADVL, ACBD4, LRP1B, MUC4, MCOLN2, SH3BP5, RBPMS, SH3BP4, CLMN, KLF7, FLNC, ARHGAP24, MYO10, SACK1B, SMAD7, RASSF8, SERPINA1, ATP6V0A4, NFIA, APOBEC3C, ATP8B3, CTNNAL1, NR2F1, CHST15, ZNF747

Column: elife-74338-fig1-data3.xlsx-Hct116_Full_Enrichr_Output-Unnamed_68
Genes (39): FHL1, CACNA1G, TINAGL1, GPR155, MBNL3, FLNC, NR2F1, MBP, MBOAT1, EPS8L2, TMT1A, BDNF, FDXACB1, FBXL13, KLF7, PRRT1, GPC1, GGT5, DTNA, WNT3A, PDGFC, ID2, PDE2A, MEIS2, RIOX1, RHBDL1, APOBEC3F, FOXJ1, GADD45B, KCNIP3, HMGA2, SERPINA1, ABCA2, GRIN2C, PARP10, ABTB3, DDTL, MGAT5B, BMP6

Column: elife-74338-fig1-data3.xlsx-Hct116_Full_Enrichr_Output-Unnamed_69
Genes (37): DOC2A, SCN3A, PKIB, ALDH3B1, NR4A1, PPP1R1B, TNFAIP2, PDE2A, CBX7, DNAH12, FUCA1, GRIN2C, BAIAP3, EPS8L2, IGF2, SH2B3, TRERF1, CAV1, APBB1, ABCA1, APOBEC3D, ID2, CYB5B, TINAGL1, POLR3F, PALS1, GPR155, MYBPH, PDGFC, ANKRD22, NEK6, SMAD7, GFPT2, S1PR5, SSC5D, GOLGA7B, MICALL1

Column: elife-74338-fig1-data3.xlsx-Hct116_Full_Enrichr_Output-Unnamed_70
Genes (37): KLK11, CHST15, CTNNAL1, SPRY4, SMAD9, CBX7, PRSS22, EPHX4, BMP6, STARD13, NEK6, RGCC, CRIM1, SACK1A, GRIN2B, TBCE, FOSB, TBX3, NR4A1, HES2, OPN3, KLF7, PARP10, MEX3B, MICALL1, SH2B3, NMB, ACBD4, YJEFN3, CAV1, DCLK1, FZD9, DOC2A, LONRF2, EFNB2, ZNF620, TMEM62

Column: elife-74338-fig1-data3.xlsx-Hct116_Full_Enrichr_Output-Unnamed_71
Genes (36): SMAD9, EPS8L2, PROM2, TMEM98, OPN3, ARHGAP24, HES2, DHRS2, SLC16A10, YJEFN3, CD70, FOXJ1, HMGA2, FZD9, SMAD7, TTC9, GADD45B, PLXNB3, SH2B3, LFNG, KCNMB4, ATAT1, APOBEC3G, FXR2, NFE2, SLC2A9, PRRT1, SASH1, GCNT2, KLF5, GK, MXD1, RASGRF1, PBX3, BAIAP3, NUDT8

Column: elife-74338-fig1-data3.xlsx-Hct116_Full_Enrichr_Output-Unnamed_72
Genes (37): FAT2, SH3BP4, IGF2, APBB3, ABCA2, ZNF136, PARP10, GGT5, ATP6V1C2, SUSD2, RASGRF1, GRIN2C, NAP1L1, KCNIP3, NEK6, GNG4, NAT1, HES2, NR4A1, ITGB2, TRERF1, ASPDH, SLC16A10, ABTB3, MYO10, ATF7IP, FBXL13, CAPN12, STXBP6, NFIA, NOXA1, CBX7, NBEA, MB, ACER2, NEBL, TSPAN14

Column: elife-74338-fig1-data3.xlsx-Hct116_Full_Enrichr_Output-Unnamed_73
Genes (38): BAMBI, KCNF1, ITGB2, RGCC, CBX7, PIP5KL1, GGT5, DDTL, KRT16, SNCG, SPIRE1, ABCA2, EGR2, SLC2A9, AKR1B10, PPP1R1B, FLNC, DHCR24, BTBD19, NEK6, AHNAK2, GRIN2B, TMEM158, CMTM3, CORO2B, GRIN2C, SMAD7, PRDM16, FRK, S1PR5, ATP8B3, MEX3B, IRAG1, SMAD9, PALS1, SLC6A9, MCOLN2, FHL1

Column: elife-74338-fig1-data3.xlsx-Hct116_Full_Enrichr_Output-Unnamed_74
Genes (36): ID2, MDM2, DTNA, NRIP1, B3GALT5, DES, KRT15, TNFAIP2, TMCC2, PTPRN2, GRIN2B, TP53I3, ARHGAP24, FAM43A, INCA1, FGF13, LAMB1, GPR155, NR4A1, GADD45B, HES2, KRT13, NUBPL, ATP8B3, PDE2A, NBEA, MEIS2, CYP1A1, ZNF816, ACBD4, FHL1, FAT2, BAIAP3, ABCA2, PRX, TRERF1

Column: elife-74338-fig1-data3.xlsx-Hct116_Full_Enrichr_Output-Unnamed_75
Genes (36): RIOX1, SUSD2, SSC5D, MACC1, LMTK1, FLOT1, IRAG1, SLC6A9, IGF2R, TMEM198, ACBD4, TNFRSF10C, SAAL1, TNFAIP2, LRIG1, APOBEC3F, LYRM1, PARP10, LCN2, SH2B3, CAMK1, SP5, DTNA, MXD1, SERINC5, NFIA, GRIN2C, ID2, NOXA1, DCLK1, NFKBIA, PPP1R1B, ARSG, ANGPT4, ARHGAP26, NEK6

Column: elife-74338-fig1-data3.xlsx-Hct116_Full_Enrichr_Output-Unnamed_76
Genes (36): PLXNB3, SERINC2, DHRS2, KRT16, TGFB1, PRSS22, ZNF30, COL7A1, PMEPA1, RASSF8, INCA1, TRERF1, NEK6, SMAD7, KLF2, FBXL8, NOVA2, APOBEC3B, APOBEC3H, SLC6A9, PBX3, ACBD4, SCN3B, BCAR1, TMEM198, GRIN2C, CUTC, HES2, IGF2BP2, SPRY1, LMTK1, AHNAK2, PPP1R1B, SULF2, ZNF816, APOBEC3D

Column: elife-74338-fig1-data3.xlsx-Hct116_Full_Enrichr_Output-Unnamed_77
Genes (36): CYP24A1, MKX, LFNG, PHTF2, TNFRSF10C, DOCK6, FBXL13, HIVEP2, KBTBD11, PLEKHA2, TNFSF4, KRT15, LHX4, GK, ID2, NR2F1, TSPAN14, APOBEC3B, PRSS22, NFIA, APOBEC3G, BAMBI, AHNAK2, LRP1B, SUSD2, CAPS, CBX7, BTBD19, BAIAP3, FAT2, PPFIBP1, FUZ, PBX1, SP5, IRAG1, CTSH
